Paper: PMC6396669
Source: Rummagene, which extracts columns of genes from supplementary tables. Genes are given as human symbols even where the study used another organism, and not in the table's order.

Column: ijn-14-1551.nxml--Formula_code; ijn-14-1551.nxml--Formula_number
Caption: of entrapment efficiency and particle size of different transfersomes, which were stored at 4°C, 2**5**  The mean particle size measurements (nm) of the prepared transferosomal vesicles during storage at 4°C, 25°C, and 37°C over a period of 3 monthsF1F2F3F4F5F6F7F8F9
Genes (7): ATP5PF, F2, F3, F5, F7, F8, F9
